Paper: PMC11062547
Gene lists read by software from the paper's tables and supplementary files (Rummagene). Names were converted to human gene symbols, whatever the organism studied; row order is not kept.

Column: pone.0299778.s002.docx-1-Company_Code; pone.0299778.s002.docx-13-Company
Genes (8): C6 C9 C3 C2 C4A C5 C7 C12orf57
